Gene lists read by software from the paper's tables and supplementary files (Rummagene). Names were converted to human gene symbols, whatever the organism studied; row order is not kept.

Genes (29): PROS1, PSAP, LGALS9, ANXA1, PTN, SPP1, PDGFA, CCL5, MDK, TNFSF12, GAS6, FGF2, TGFB1, OSM, NAMPT, TNFSF13B, CCL3, CCL3L1, ANGPTL4, TNF, PDGFC, SEMA3C, CSF1, GRN, RETN, FGF1, C3, MIF, TGFB2
Column: Table1.xlsx-Supplementary_Table_1-Unnamed_3
Caption: Click here for additional data file

Genes (30): MERTK, PLXND1, INSR, C3AR1, TNFRSF12A, SDC3, TYRO3, FPR1, CAP1, SORT1, PDGFRA, FGFR2, NUCLEOLIN, TNFRSF17, AXL, GPR37L1, CCR1, LRP1, TNFRSF1B, HAVCR2, SDC1, GPR37, TNFRSF1A, FGFR1, PTPRC, CSF1R, SDC2, PTPRZ1, CD44, CDH11
Column: Table1.xlsx-Supplementary_Table_1-Unnamed_4
Caption: Click here for additional data file

Paper: PMC8602110
